Paper: PMC10218362
Gene lists read by software from the paper's tables and supplementary files (Rummagene). Names were converted to human gene symbols, whatever the organism studied; row order is not kept.

Column: ijms-24-08723.nxml--Gene
Caption: 18% of the total (Figure 4h). Of these, 7 were unique to pre-enrichment samples (**Table 1**)  High-confidence 3CLpro cleavage sites identified in PXD026797 pre-enrichment samples and not in N-termini-enriched samples. ↓, protease scissile bondSERPINH1AP1B1TCOF1PABPC1MSNPA2G4RPL4
Genes (7): AP1B1, MSN, PA2G4, PABPC1, RPL4, SERPINH1, TCOF1
